Paper: PMC5347808
Gene lists read by software from the paper's tables and supplementary files (Rummagene). Names were converted to human gene symbols, whatever the organism studied; row order is not kept.

Column: oncotarget-07-83817.nxml--Unnamed_0
Caption: of these commonly regulated genes are shown in Table 1 (upregulated genes) and Table **2**  Genes under-expressed in malignant tissues (breast and metastatic LN), to levels similar to placental and decidual tissuesBCL6C3CCL14CCL18CCL28CD59CFDCXCL2LGALS3MAPK11MCAMPNMA1S100BSAA1SLAMF7
Genes (15): CD59 MAPK11 SAA1 CCL28 LGALS3 MCAM BCL6 CFD CXCL2 PNMA1 S100B CCL14 C3 CCL18 SLAMF7

Column: oncotarget-07-83817-s002.xlsx-Raw_data-Unnamed_1
Genes (765): CCL23 IL33R MASP2 C3 IL1R1 CASP3 FCGR3A CXCL5 MEFV NCF4 LAG3 FYN RELB IL11 NOL7 HLA-DMB MYD88 IL12B PRAME IFNA8 PSMB8 CCL24 MICA NCR1 PASD1 IL24 STAT1 SLAMF6 IFNA7 SMAD3 OAS3 ZNF205 TNFSF8 ELK1 PNMA1 NFATC1 BID CC2D1B PSMD7 PSEN2 IRAK1 MEF2C CDKN1A IL2RG CXCR6 MAGEA4 ATF2 CYBB PSMB9 DNAJC14 CD276 CXCR5 IFNA1 FUT7 ITGAX ARG1 CD81 CLEC5A DEFB1 SYT17 TBP RIGI IRF3 CD27 FCER1G IRF2 CLEC7A AMBP XCL2 THBD CD53 IL6 PBK ZC3H14 PLAU MFGE8 VEGFA SMPD3 HLA-DQA1 BLK LCK RPS6 NLRP3 SPACA3 CD83 ITGAM CCL8 GPI CCL7 IFI16 EOMES CD3E TPSAB1 SSX1 IL7R LTBR C2 ITGB3 VEGFC FUT5 C4B TNFAIP3 TBK1 CKLF ICOSLG LTK NOD2 CCL3 ETS1 ICOS SLAMF1 CCL15 TYK2 IL12RB2 NCAM1 KLRD1 TNFRSF10C JAK1 SPP1 IL21 IFNGR1 BTLA HMGB1 IL12RB1 PPARG PTGDR2 ICAM2 C1QA CCL17 SPO11 IL1B ST6GAL1 TMUB2 YTHDF2 ITGA2B CCL21 ITK REPS1 TUBB NRP1 HLA-DRA TNFSF10 SERPINB2 SIGLEC1 HLA-C CCL19 DOCK9 TNFSF13B POU2F2 IL2RB SOCS1 CREB1 IL1RAP NOS2 CCR2 REL PSMB10 C8G THY1 CTSG FLT3LG NFATC2 ITGA5 CTAG1B CREB5 TNFRSF17 CD70 TNFRSF13C CD47 IFITM2 DPP4 CXCL6 IL9 MAGEA1 MUC1 CCL1 ALCAM ITGAE ROPN1 GZMB IDO1 RORA IRAK2 SH2B2 IL2 TREM1 TIRAP MERTK CD8B IL15RA CASP8 NOTCH1 PDCD1LG2 CD1D TNFSF13 CDH5 LRP1 CEACAM8 KLRG1 C1R KIR3DL2 SIGIRR IL22 TRAF6 CCR7 NUP107 TICAM2 CXCL1 MRC1 CD58 HCK CXCL14 MAGEA12 STAT5B BAGE CD96 CD207 TLK2 ALAS1 CSF1 CD74 LBP THBS1 IL1A PDCD1 ABCF1 CD163 IFIH1 TNFRSF9 JAK3 SDHA COLEC12 GTF3C1 IRF4 TXNIP PSMB7 LGALS3 IL4R MPPED1 MASP1 IFI35 CSF3R LRRN3 ERCC3 CSF2 BIRC5 C6 PRKCE CHIT1 CD22 LILRA5 PTGS2 TTK ISG20 CMKLR1 IL11RA IFIT1 TNFSF4 PIK3CD APP RELA F12 NOD1 MBL2 IRF8 CD1B IL23R CYFIP2 IL18R1 TNFSF12 MAP3K1 TXK AGK FCF1 MSR1 DDX50 GZMH KLRB1 CDH1 SH2D1A DHX16 HLA-DMA IFI27 CD209 MAPK3 GATA3 CD3G TFRC USP9Y C8A CCL20 CD99 CD40 CCL4 IL10 MAPK1 ARG2 MICB AXL KLRC1 MNX1 NFATC3 IL13 RUNX1 PRG2 PRM1 MAVS ITGA2 MAP3K5 TCF7 S100A7 IL18 CD84 IL17F LTF IL12A CD14 ATG5 TRAF2 FAS CCR9 CCL25 ANXA1 TNFRSF10B HLA-A HAMP CLEC4A MAP2K1 A2M TLR10 HSD11B1 CR1 ENTPD1 BLNK CD59 CARD11 IFNL2 CCR3 IRF1 CCL16 CD40LG NFKBIA DDX43 PRKCD MAPK11 ITGAL CLEC4C IGF1R MR1 LAMP2 CXCL10 CXCL2 CD63 TBX21 IFNAR1 SELL LAMP1 CCL14 CNOT4 TLR5 NFATC4 IL5RA BST1 C7 CCL22 CXCL9 POU2AF1 HLA-G LCN2 NLRC5 CEACAM1 ITGA6 IL17B PLA2G1B IL17RB ZAP70 FOS LILRB3 EGR1 TNFRSF11B MAPKAPK2 LY86 C4BPA BCL2 IL21R PIK3CG CCR1 CAMP KLRF1 ILF3 CHUK IKBKB HLA-DQB1 TNF TAPBP IL18RAP GZMA MAP2K2 RORC CD33 CXCL8 ICAM1 CLEC6A CCL13 RAG1 CFI OSM ITGB2 EGR2 MME LCP1 HLA-DPB1 FN1 TNFRSF12A CD6 MCAM TNFRSF14 RIPK2 TLR7 TAP1 TPTE PAX5 RRAD F2RL1 MST1R CD7 COG7 HLA-DRB3 TLR1 TLR9 TLR8 IL3 MAPK8 F13A1 ICAM4 CD164 HPRT1 IL17A TICAM1 STAT6 MTMR14 SEMG1 CD200 IL25 HDAC3 CD79B GZMM TRIM39 IL3RA CD5 ITGB4 CD2 EDC3 FCGR2B IL17RA IFITM1 CXCR2 TNFRSF4 CXCR1 ITGA1 IL15 GUSB CRP ENG CD48 CEBPB CDK1 CCRL2 SELE CD3D TNFSF15 FCGR2A SAP130 GPATCH3 IL27 TNFRSF8 FPR2 CD4 CTLA4 IL1RAPL2 IGLL1 CD55 AMMECR1L IFNL1 MIF MAPK14 CD46 ISG15 IL5 SMAD2 TNFSF18 LILRB1 CFP SPINK5 LTA IL13RA1 ITGA4 ABCB1 FEZ1 IL13RA2 TNFRSF13B CSF2RB IL26 MAP4K2 S100A8 FOXP3 CYLD TAB1 TLR4 ITCH ATM BTK C1S NFKB2 EWSR1 LIF CD68 ATG12 PLA2G6 GAGE1 CCL5 JAML HLA-DOB DMBT1 AKT3 DUSP4 TFE3 PYCARD FADD CD19 KIT PVR KLRC2 TLR2 TNFSF14 KIR3DL1 CD80 IL36R CCL11 CX3CL1 PRF1 CCND3 CSF1R CD79A IRF5 IL1R2 CXCL16 RUNX3 TNFRSF18 PSEN1 CD44 CD1E ELANE TNFRSF1B LILRB2 CCL2 CD160 COL3A1 BAX VCAM1 CD38 CCL28 JAM3 JAK2 CFD C9 PDGFRB STAT2 MAP2K4 IL22RA2 IKBKE FCGR1A MRPS5 NUBP1 SSX4 LY96 S100A12 UBC FCER2 CREBBP CXCL11 CD180 LAMP3 TGFB2 IRF7 FCER1A TREM2 CXCR3 SPANXB1 USP39 TNFRSF11A CCL26 CARD9 IFNA2 TFEB INPP5D ABL1 CCR5 MAGEA3 CX3CR1 MAF MX1 G6PD TANK PIN1 PDGFC ADA SYCP1 CD86 CD8A IL10RA ZKSCAN5 ATG16L1 CD24 NFKB1 IFNA17 C1QBP BCL2L1 CCR6 CXCL13 EBI3 HLA-B ICAM3 ITGB1 CASP10 LY9 LYN TAP2 BST2 CCR4 SLAMF7 CD1C TAL1 IL4 TP53 IGF2R IL32 TMEFF2 CD1A ATG10 IFNAR2 CCL3L1 MARCO S100B IKBKG LAIR2 IRAK4 CTSS PTPRC IL6ST MAGEC2 IL34 CD28 CCL27 MAP3K7 CNOT10 CD247 AICDA IL22RA1 C8B CD37 TIGIT SF3A3 MS4A2 CASP1 NT5E CD36 STAT3 SLC11A1 C5 HLA-DPA1 BMI1 IL1RN IFNB1 EIF2B4 IFNG IL23A GNLY FLT3 IL7 IL6R PLAUR IL16 XCR1 EPCAM ZNF346 HRAS CCL18 CEACAM6 LTB IRGM POLR1G SPA17 LILRA1 CXCL3 TNFRSF1A IL19 CR2 DUSP6 TNFSF11 TOLLIP PMCH BATF TARP CFB CTAGE1 TLR3 CTCFL SH2D1B POLR2A PPIA IL2RA SERPING1 KIR3DL3 C3AR1 LILRA4 C1QB HLA-E CD9 ANP32B STAT4 PRPF38A SBNO2 SYK CTSH CT45A1 CMA1 ATF1 CD244 CSF3 TRAF3 EP300 BCL10 CTSW APOE TLR6 ECSIT GZMK CD34 FOXJ1 ULBP2 PECAM1 MAGEC1 BCL6 CXCR4 SPN AIRE MS4A1 NEFL ADORA2A CD274 PPBP HAVCR2 CTSL MAGEB2 ZNF143 KLRK1 TGFB1 HLA-DRB4 IFIT2 ATG7 CLU CXCL12 SELPLG SAA1

Column: oncotarget-07-83817-s002.xlsx-Normalized_Data-Unnamed_0
Genes (725): TNF IFI35 CD4 AMBP CCR4 ICAM3 JAK2 TLR6 NLRC5 CD80 LILRA4 ITGB1 CD180 MASP1 ANXA1 SERPINB2 SIGLEC1 IL7 ICOSLG IFITM2 TNFRSF18 CX3CR1 IL12RB1 CD86 RIPK2 COLEC12 CDKN1A IL2RG IL13 CTAGE1 SPANXB1 CCL22 IRAK4 IFNL2 CD83 MYD88 HLA-B EGR2 TNFSF11 IL13RA2 MPPED1 CD44 BCL2 CTCFL DUSP6 CD3E IL10RA PRKCD BCL10 ILF3 ENTPD1 TLR8 LILRA5 NFATC4 C3AR1 MASP2 ITGA1 LILRB2 CD274 TFEB CD160 DUSP4 CD244 ATG10 BAGE CCL23 TAP2 ALCAM GZMA TNFSF18 CTSH POU2AF1 CD1C YTHDF2 FOXJ1 MS4A2 ITGAM TLR7 A2M NOTCH1 SIGIRR MNX1 C2 IFIT2 MSR1 GAGE1 SERPING1 NCAM1 IRF3 TFRC CXCL2 CD81 ATM FLT3LG MAF IL17A CAMP KIR3DL2 CCL20 MAP3K5 TIRAP SLC11A1 IL18RAP CCR6 MAPK11 PIK3CD FPR2 MAPK3 TRAF6 MICA RAG1 TNFRSF17 PASD1 IL2 RPS6 CCL17 IL18R1 IFIT1 LILRA1 MX1 TNFSF13B IL10 IL11RA FCGR1A IRF2 POU2F2 RELA TXK TNFSF10 CD46 TYK2 PBK IL13RA1 MRC1 CXCL3 FEZ1 CD5 ICAM4 ITGA5 XCR1 HLA-DMA SH2D1B LTK BATF CCR2 PSMB10 S100A8 PIN1 FOS NFKBIA MR1 MAPK1 C8G FADD FCGR2A ITGA4 MS4A1 TGFB1 RELB CR1 TNFSF12 BTK TMEFF2 HSD11B1 IL5RA CD209 TNFSF4 EPCAM RRAD AXL KLRD1 PMCH ENG IL21 C7 CD3D MAGEA4 IL1B CX3CL1 CD38 CTAG1B HLA-E SYK PSEN1 ADA TBX21 ITGA6 CD276 ANP32B SMPD3 SPP1 FUT5 SLAMF1 C1R HLA-A INPP5D ULBP2 CCL11 AICDA IL4 TNFRSF10B CLEC6A CASP8 IL3 CD74 ROPN1 CXCL9 TNFRSF8 CTSL IFNGR1 ELANE SH2B2 MAP2K4 APP IL1RN ARG2 CCL24 CCR9 CXCL14 TARP C6 MAPKAPK2 CYFIP2 GATA3 MAP2K1 CTLA4 CD14 LAIR2 BMI1 CR2 GZMM C4BPA NOD1 TNFSF8 IKBKB TCF7 KLRK1 PRAME IL1RAPL2 NFKB2 PSMB9 CD1D IFNA17 IL23R CLEC4C FCER1A PDGFRB NEFL TNFSF15 BLNK CEACAM6 CD58 IFNA8 NFKB1 CHIT1 CD27 TREM2 CSF1 ICAM1 DEFB1 KLRC2 ABCB1 BLK CXCR3 ITGAX CXCL13 ZNF205 ATG5 VCAM1 CD37 ITGB3 IL16 THBS1 GZMB C1QB IL12A MBL2 MAP2K2 LTA CCL13 CMA1 PLA2G1B ITGB4 IRAK2 TNFRSF12A CXCL6 POLR1G CD1E CLEC7A MAGEA1 KIR3DL3 CREBBP KIT GZMH PLAUR JAK3 CCL18 MAGEC2 SYCP1 ICAM2 LCP1 PVR SAA1 KIR3DL1 IFNAR1 PLA2G6 BCL6 JAM3 TFE3 FN1 IFNA1 CCL2 PPARG MEFV CDH1 CD40 CCL7 PSMB7 IL12B IL12RB2 IL21R FAS IL17RB MAP3K1 TNFSF13 CD6 C8B ITGA2 SLAMF7 AIRE S100A12 ITGAE IFIH1 CCR7 TLR4 BST1 ITGAL CEBPB NLRP3 PSMB8 PTPRC IL22RA1 UBC LTF HAVCR2 CD34 LRP1 LILRB1 IFNAR2 HLA-DPA1 MICB MARCO TLR2 C8A CARD11 CD200 ISG20 LAG3 SOCS1 SELPLG CXCL16 CCL19 ATG12 TRAF2 CCL28 CD8A CCL14 OSM MAP3K7 IL34 FCER2 IL19 CD59 IL23A PNMA1 ATF1 SELL IL3RA MAPK14 IGF2R CARD9 IL25 TOLLIP IGF1R CD7 SBNO2 IRF1 TNFRSF4 ST6GAL1 FLT3 SSX1 STAT2 MCAM REL TNFRSF13C CEACAM1 CCL8 ABL1 IRF8 ATG7 LAMP2 TAPBP CCL16 KLRG1 CSF3 HLA-DOB CCL1 TGFB2 TNFRSF13B ATG16L1 CLEC5A LRRN3 LAMP3 CD1A MME CD48 CD247 FOXP3 COL3A1 MAGEA12 CD84 CCL25 CHUK SEMG1 EBI3 SPN CD53 CXCR1 CD63 MUC1 CCL5 MIF IL6ST MERTK CFP SPO11 GTF3C1 LY86 CD1B SPA17 BAX CCND3 VEGFC IL9 TRAF3 CD79A CD47 LY96 C1QA S100A7 CXCR4 IRF7 F2RL1 CXCL1 IL22 CTSG C1S BST2 BID LBP CDH5 HMGB1 IRF4 TICAM1 CD99 CSF2 CCL3L1 TPSAB1 RUNX1 IL1R2 KLRF1 TNFRSF10C TLR3 CT45A1 ADORA2A IL15RA NFATC2 CSF2RB CLEC4A TPTE LIF CCRL2 ELK1 CD163 CCL4 AKT3 C3 CXCL8 HLA-DQA1 CCL3 CD79B NCR1 NCF4 RORA CD24 BIRC5 MAGEB2 CD68 IL11 SPACA3 IL1A IL26 CREB5 TBK1 LTB HLA-DQB1 IL17B HLA-G CCL15 ISG15 DPP4 PLAU HAMP NFATC3 HLA-DRA CCL21 CTSW CYLD PRM1 CTSS RORC KLRC1 OAS3 TLR9 IFI16 XCL2 APOE NRP1 TNFRSF11B CD40LG CFI IDO1 IL22RA2 F12 CXCR5 F13A1 ZAP70 TP53 S100B CKLF ITGB2 ITCH IFI27 CCR3 IFNB1 PSMD7 REPS1 CD2 ECSIT CASP10 IL27 CSF3R TTK TANK VEGFA CD70 CD22 IGLL1 TREM1 MAVS FCER1G JAK1 PIK3CG IL36R SLAMF6 IL6R TLR1 MAGEC1 CD28 CXCL5 CXCR2 PRG2 IL5 IFNG CCR1 SYT17 NUP107 HLA-DRB3 HLA-C MAGEA3 HRAS CFD SELE CD8B TLR10 NOS2 LGALS3 C1QBP IKBKG ETS1 EWSR1 ITK THY1 SH2D1A CASP3 CD207 IL32 CREB1 CXCR6 CXCL11 CLU SMAD2 PSEN2 PPBP TNFRSF1A BTLA IL15 PRKCE EOMES PRF1 CD3G CD164 TAP1 IRAK1 CD9 CRP LILRB3 PAX5 DOCK9 PTGDR2 SPINK5 STAT5B GNLY CCL27 HLA-DMB NT5E CD19 PYCARD CEACAM8 KLRB1 IL17F PDGFC TNFSF14 PECAM1 MST1R IKBKE CD96 CD36 TLR5 CD55 IFITM1 IL2RB HCK IL6 TNFRSF11A JAML ATF2 CASP1 FCGR3A CCR5 ICOS MAP4K2 IL1R1 IL17RA TAL1 IL33R STAT4 GPI THBD TNFAIP3 TXNIP FYN CMKLR1 IL7R CYBB SMAD3 LCN2 STAT3 LAMP1 STAT1 MFGE8 IRF5 PDCD1LG2 IFNA7 FCGR2B DDX43 CDK1 SSX4 LCK DMBT1 PTGS2 RIGI CD33 C4B GZMK IL1RAP TICAM2 MEF2C IL18 CSF1R LY9 NFATC1 EP300 NOD2 STAT6 IL2RA HLA-DRB4 RUNX3 C5 TNFRSF14 BCL2L1 IRGM EGR1 IL24 TNFRSF1B FUT7 CCL26 CXCL12 LYN MAPK8 TAB1 HLA-DPB1 IL4R LTBR PDCD1 ITGA2B CXCL10 TIGIT C9 IFNL1 TNFRSF9 IFNA2 ARG1 USP9Y CFB

Column: oncotarget-07-83817-s001.xlsx-Ratio_to_mean-Unnamed_0; oncotarget-07-83817-s001.xlsx-Ratio_within_each_group-Unnamed_0
Caption: genes (details described in Materials and Methods). Raw and normalized data are provided in **supplemental Table 1**
Genes (581): PRG2 MAP2K1 ANXA1 CD6 LTBR GZMA IFNL1 IRAK2 ALCAM MAP2K4 C1QB NFKB1 IL13 CREB5 IL4R IRF4 FYN TLR2 TBX21 CCL18 ATG12 TNFRSF4 CKLF CD86 CD3G CLEC7A CD27 MCAM CCL26 FCER1G CD4 PSEN1 MSR1 STAT1 TNFSF4 LTF S100B CCL4 ADA CCRL2 SOCS1 LAIR2 JAM3 APP SAA1 IL6 PPARG ITGAL FCER1A CD274 ICOS TP53 IGF1R FLT3LG MAP3K1 NFKB2 C7 PAX5 CASP8 LILRA5 C5 CD8A CCR4 TLR6 LGALS3 TLR1 CX3CL1 SIGIRR ITK PIK3CD CD38 TNFRSF1A CD79A DPP4 BTLA ICAM3 C3AR1 PLA2G6 GNLY TNFRSF11A CD58 TNFRSF1B UBC TLR9 RELA CFD CXCL2 CCR1 MIF ADORA2A MYD88 LTB CCL20 ATF1 CCR5 SPN CD180 PNMA1 DUSP4 SPA17 HLA-DQA1 IL32 LYN CD19 TLR10 MAP3K5 REPS1 JAK2 ATG10 CD40LG CD80 IRF2 SLAMF7 BAX C1S MAPK3 EGR1 CREBBP IL15RA MR1 TAP1 CD163 STAT6 HLA-DRA IL1R1 SELPLG CXCL12 CARD11 BCL2 THBD CTSG TRAF3 PIN1 ENTPD1 SYK TNFSF8 NCAM1 DMBT1 MAPK11 F13A1 C2 CXCL3 CLEC4A HLA-C IFIT2 PTGS2 NRP1 CCL8 IL7R ABL1 LAMP3 CD59 CD276 TNF ITGA4 HLA-DPB1 ITCH NCR1 NOTCH1 JAK3 S100A8 PRKCE DOCK9 IL18R1 CXCL10 ITGB2 C6 LTA TNFRSF9 CSF2RB TOLLIP HLA-A C1R PPBP CSF1 CR1 NFATC1 HMGB1 CD99 STAT4 SMAD3 LCP1 IL2RA LRRN3 OSM CD8B TFRC RIPK2 NFKBIA PDCD1LG2 TLR5 BIRC5 NLRP3 ITGB3 GZMB TYK2 ZAP70 CR2 IFIH1 CD79B EP300 HLA-G CD36 CXCR4 ELK1 CD34 TNFRSF10B GZMM CXCL13 ST6GAL1 IL1RAPL2 ISG15 IL13RA1 MME JAK1 ETS1 C1QBP CTLA4 CYFIP2 IGF2R RRAD CD200 HAVCR2 CCR7 ENG TRAF6 FUT5 ECSIT CCND3 LILRB1 CD1C FOXP3 HLA-DPA1 PTPRC NFATC3 THY1 MS4A2 CFB IL10 MICB CDKN1A TAL1 TNFSF14 ANP32B CDH5 TIGIT TLR4 CD63 DUSP6 BLK ITGAE TNFRSF10C IFI16 ITGA1 THBS1 CD2 IL18 ATF2 LIF GTF3C1 MICA ITGB4 OAS3 CD44 KLRK1 IRF8 CXCL9 IKBKB JAML CD48 TNFSF13 PDGFC NUP107 TBK1 GATA3 CD209 C8G IRF3 CCL19 IRAK1 IDO1 CTSH IFNG AKT3 LAMP2 MASP1 LTK MEF2C FCGR3A CD3D LCN2 PSMB10 ZNF205 CCL14 ILF3 PSMB8 KLRB1 LAG3 TAPBP CD1D CMKLR1 IL17RB IFIT1 ITGA2B CD37 FOS KLRC2 LAMP1 IRAK4 ATG16L1 PSMB9 TFE3 TNFSF12 IRF7 TLR7 TLR3 BID RUNX3 IFNGR1 FEZ1 CCL13 CCL3 CXCL14 KLRC1 PLAUR NLRC5 MAVS CLEC4C CD14 CXCL11 POLR1G IRF5 TANK CD28 CXCL16 TAP2 HLA-DQB1 VCAM1 FAS INPP5D CD53 NT5E F2RL1 CTSS CCL21 CD7 FLT3 CHIT1 EPCAM CCL17 ISG20 IL1RN HLA-DMB APOE CASP1 CCL28 STAT5B IL6R CD83 LRP1 CCR6 PRF1 IKBKE BST1 IL34 LY9 MAP3K7 CHUK BCL6 CEACAM1 IL17RA ICAM4 PRAME IL6ST CCL5 CXCR1 CX3CR1 ITGA5 SH2B2 IL1R2 ICAM1 TNFRSF13B TGFB1 CEBPB BATF TNFRSF12A ITGA2 CXCR6 SMPD3 MERTK IL21R FN1 ABCB1 ITGA6 YTHDF2 CD22 TCF7 CYLD TNFRSF17 STAT3 ITGB1 TRAF2 IL1B FCGR2B TLR8 POU2AF1 MAP2K2 HCK PDGFRB IL2RB IL3RA RORC MRC1 IFI27 HLA-DOB ATG5 LILRB2 CSF3R TICAM2 GZMK CD247 REL IL2RG NCF4 PRKCD IL1RAP CD47 PECAM1 LY96 BCL2L1 FCER2 AXL TNFAIP3 HRAS IL12RB1 HLA-DRB3 KIT AIRE CXCL1 SMAD2 TAB1 CD5 RUNX1 IRF1 ATG7 CD207 CD9 ARG2 IFNAR1 C3 MAF PVR NFATC2 CD40 BLNK XCL2 TICAM1 CD96 ICAM2 IL33R LILRB3 CD46 TIRAP TNFRSF18 TXNIP SPP1 SELL CCL3L1 SERPINB2 XCR1 IFNAR2 IFITM2 POU2F2 IFITM1 HLA-B CD74 CFI RIGI RELB GPI CCL2 CCR2 GAGE1 MS4A1 TNFRSF13C IL15 TNFRSF8 SBNO2 CD68 CTSL STAT2 MUC1 IKBKG PSEN2 MARCO CXCL8 LCK A2M TNFRSF14 CXCR3 ITGAM C4B IL16 TARP FOXJ1 COL3A1 PSMD7 IFI35 COLEC12 CD24 CD164 CSF1R HLA-E CASP3 MAPK1 CDH1 SIGLEC1 CFP TNFSF10 CD3E MAPKAPK2 BMI1 CD55 ICOSLG CREB1 RORA FCGR2A NOD2 HSD11B1 CDK1 PYCARD HLA-DMA SLC11A1 FADD EWSR1 CARD9 PSMB7 C1QA MAP4K2 MAPK8 CD81 BCL10 BST2 TNFSF11 IL12A NFATC4 TFEB MST1R EGR2 RPS6 IL18RAP SH2D1A MFGE8 IL12RB2 MAPK14 BTK SLAMF1 ITGAX PIK3CG VEGFA SERPING1 CTSW TNFSF15 IL10RA TGFB2 CYBB VEGFC SLAMF6 CD33 TNFSF13B EBI3 MX1 CXCR5 TREM1 IL11RA LY86 SELE TPSAB1 PLAU CD84 NOD1

Column: oncotarget-07-83817-s001.xlsx-table-Unnamed_0
Caption: genes (details described in Materials and Methods). Raw and normalized data are provided in **supplemental Table 1**
Genes (31): TRAF2 MAP4K2 SLAMF7 CCL28 IRF3 MAPK11 CCL18 TNFRSF4 S100B IL2RB TNFRSF13C PNMA1 IKBKG C3 PRG2 GATA3 IDO1 BCL6 POU2F2 JAK3 LGALS3 MCAM BCL2 CD28 SAA1 CSF3R CXCL11 CCL14 CFD CD59 CXCL2
